Paper: PMC12158761
Gene lists read by software from the paper's tables and supplementary files (Rummagene). Names were converted to human gene symbols, whatever the organism studied; row order is not kept.

Column: 41586_2025_8942_MOESM8_ESM.xlsx-List_of_lysosomal_enzymes-Gene
Genes (55): ARSA ARSB ARSG ASAH1 CHIT1 CTBS CTSA CTSB CTSC CTSD CTSF CTSH CTSK CTSL CTSO CTSS CTSV CTSZ DNASE2 FUCA1 GAA GALC GALNS GBA1 GLA GLB1 GNS GUSB HEXA HEXB HGSNAT HPSE HYAL1 IDS IDUA LGMN LIPA LIPN MAN2B1 MANBA NAGA NAGLU NAPSA NEU1 PLA2G15 PLBD1 PLBD2 PLD3 PLD4 PPT1 PPT2 RNASET2 SGSH SMPD1 TPP1

Column: 41586_2025_8942_MOESM26_ESM.xlsx-9e-Extended_Data_Fig_9e
Genes (6): HGSNAT LIPA NAGLU PLA2G15 PLBD2 PPT1
